Paper: PMC13508275
Source: Rummagene, which extracts columns of genes from supplementary tables. Genes are given as human symbols even where the study used another organism, and not in the table's order.

Column: 12974_2026_3902_MOESM2_ESM.docx-2-Antibody
Genes (6): MAP1LC3B GAPDH TBK1 IRF7 GNAI2 STING1
